Paper: PMC10627163
Source: Rummagene, which extracts columns of genes from supplementary tables. Genes are given as human symbols even where the study used another organism, and not in the table's order.

Column: Data_Sheet_1.DOCX-2-ADDICTION_2
Caption: found for the other measures in subcortical regions, probably due to lack of power (**Supplementary Figure S1**)  Click here for additional data file
Genes (7): ADH1C, ADH4, CAMK2G, CNTNAP4, DRD2, OPRM1, PPP1CC

Column: Data_Sheet_1.DOCX-2-ADDICTION_4
Caption: found for the other measures in subcortical regions, probably due to lack of power (**Supplementary Figure S1**)  Click here for additional data file
Genes (27): ADCY5, ADCY6, ADH1B, ADH1C, ADH4, ADH5, ADH7, AKT3, CACNA1A, CALML4, CHRNA4, CHRNA6, CHRNB2, CREB3, CREB3L1, CREB3L4, DBH, DRD2, GNB5, GRIA1, GRIN2A, HTR1B, LMX1B, OTX2, PPP3CA, PTGS2, SCN1A

Column: Data_Sheet_1.DOCX-2-RELATED_BEHAVIOURAL_TRAITS
Caption: found for the other measures in subcortical regions, probably due to lack of power (**Supplementary Figure S1**)  Click here for additional data file
Genes (18): ATF6B, ATP1A3, BMAL1, CACNA1C, DRD2, GABBR1, HPRT1, HTR1B, LMX1B, LRRK2, MAPK10, PALM, PPP2R2B, PPP2R3A, PPP2R5D, PRKCA, SNCA, WNT5A

Column: Data_Sheet_1.DOCX-2-RELATED_BEHAVIOURAL_TRAITS_2
Caption: found for the other measures in subcortical regions, probably due to lack of power (**Supplementary Figure S1**)  Click here for additional data file
Genes (10): BMAL1, CELSR3, DLG4, DRD2, GOT1, GPR37, HPRT1, TAT, TYR, TYRP1

Column: Data_Sheet_1.DOCX-2-RELATED_BEHAVIOURAL_TRAITS_4
Caption: found for the other measures in subcortical regions, probably due to lack of power (**Supplementary Figure S1**)  Click here for additional data file
Genes (30): ADH7, ATF4, ATF6B, BMAL1, CLOCK, CREB3L1, DRD2, DRD3, GABBR1, GDNF, GNAO1, GPR37, HPRT1, HTR1B, ITPR3, KCNJ3, LRRK2, MAPK10, MAPK9, NR4A2, OTX2, PALM, PPP2R2B, PPP2R3A, PRKCA, RGS8, RSPO2, SCN1A, SNCA, TYR

Column: Data_Sheet_1.DOCX-2-RELATED_BEHAVIOURAL_TRAITS_6
Caption: found for the other measures in subcortical regions, probably due to lack of power (**Supplementary Figure S1**)  Click here for additional data file
Genes (8): AKT3, ATF4, BMAL1, GPR156, GRIN2A, GSK3B, MAPK8, PPP2R3C

Column: Data_Sheet_1.DOCX-3-ADDICTION_2
Caption: found for the other measures in subcortical regions, probably due to lack of power (**Supplementary Figure S1**)  Click here for additional data file
Genes (13): ADCY5, CACNA1A, CHRNA3, CYP2D6, GNB5, GRIN2A, HADH, HTR1B, HTR3A, HTR3B, INMT, KCND2, PTGS2

Column: Data_Sheet_1.DOCX-3-RELATED_BEHAVIOURAL_TRAITS
Caption: found for the other measures in subcortical regions, probably due to lack of power (**Supplementary Figure S1**)  Click here for additional data file
Genes (6): CACNA1C, GNAI2, HTR1B, HTR6, PRKCA, SNCA

Column: Data_Sheet_1.DOCX-3-RELATED_BEHAVIOURAL_TRAITS_4
Caption: found for the other measures in subcortical regions, probably due to lack of power (**Supplementary Figure S1**)  Click here for additional data file
Genes (12): GNAI2, GNAO1, HTR1B, HTR1E, HTR4, ITPR3, KCNJ3, KYNU, MAPK3, NOS1, PRKCA, SNCA

Column: Table_1.XLSX-SupplTable1_Gene_sets-Unnamed_2
Caption: in their anabolism or catabolism. A detailed list of these genes is available in **Supplementary Table S1**  Click here for additional data file
Genes (12): COMT, DBH, DDC, DRD1, DRD2, DRD3, DRD4, DRD5, MAOA, MAOB, SLC6A3, TH

Column: Table_1.XLSX-SupplTable1_Gene_sets-Unnamed_6
Caption: in their anabolism or catabolism. A detailed list of these genes is available in **Supplementary Table S1**  Click here for additional data file
Genes (23): DDC, HTR1A, HTR1B, HTR1D, HTR1E, HTR1F, HTR2A, HTR2B, HTR2C, HTR3A, HTR3B, HTR3C, HTR3D, HTR3E, HTR4, HTR5A, HTR6, HTR7, MAOA, MAOB, SLC6A4, TPH1, TPH2

Column: Table_1.XLSX-SupplTable1_Gene_sets-Unnamed_14
Caption: in their anabolism or catabolism. A detailed list of these genes is available in **Supplementary Table S1**  Click here for additional data file
Genes (275): ABAT, ABL1, ADCY5, ADCY6, ADH1A, ADH1B, ADH1C, ADH4, ADH5, ADH6, ADH7, AGTR2, AKT1, AKT2, AKT3, ALDH1A3, ALDH3A1, ALDH3B1, ALDH3B2, AOC2, AOC3, AOX1, ARRB2, ATF2, ATF4, ATF6B, ATP1A3, ATP7A, BMAL1, CACNA1A, CACNA1B, CACNA1C, CACNA1D, CALM1, CALM2, CALM3, CALML3, CALML4, CALML5, CALML6, CALY, CAMK2A, CAMK2B, CAMK2D, CAMK2G, CAV2, CDK5, CELSR3, CHRM5, CHRNA4, CHRNA6, CHRNB2, CLIC6, CLOCK, CNR1, CNTNAP4, COMT, CREB1, CREB3, CREB3L1, CREB3L2, CREB3L3, CREB3L4, CREB5, CRH, CRHBP, CSNK1E, CTNNB1, CXCL12, DAO, DBH, DCT, DDC, DKK1, DLG4, DMRTA2, DNAJC14, DNM1, DNM2, DRD1, DRD2, DRD3, DRD4, DRD5, DTNBP1, EN1, FAH, FAHD1, FGF8, FLNA, FLOT1, FOS, FOXA1, FOXA2, FZD1, FZD3, GABBR1, GCH1, GDNF, GNA11, GNA12, GNA13, GNA14, GNA15, GNAI1, GNAI3, GNAL, GNAO1, GNAQ, GNAS, GNB1, GNB3, GNB4, GNB5, GNG11, GNG2, GNG3, GNG4, GNG5, GNG7, GNG8, GNGT1, GNGT2, GOT1, GOT2, GPR156, GPR21, GPR35, GPR37, GPR50, GPR52, GPR83, GRIA1, GRIA2, GRIA3, GRIA4, GRIN2A, GRIN2B, GSK3A, GSK3B, GSTZ1, HCN3, HDAC2, HGD, HIF1A, HPD, HPRT1, HTR1A, HTR1B, HTR2A, HTR7, ID1, ITPR1, ITPR2, ITPR3, KCNA2, KCNJ3, KCNJ5, KCNJ6, KCNJ9, KCNQ4, KIF5A, KIF5B, KIF5C, KLF16, LMX1A, LMX1B, LRP6, LRRK2, MAOA, MAOB, MAPK10, MAPK11, MAPK12, MAPK13, MAPK14, MAPK8, MAPK9, MIF, NHERF1, NPR1, NPY2R, NR4A2, NSG1, NSG2, OPRK1, OPRM1, OTX2, PALM, PARK7, PCP4, PDE1B, PHOX2A, PHOX2B, PINK1, PITX3, PLCB1, PLCB2, PLCB3, PLCB4, PNKD, PNMT, PPP1CA, PPP1CB, PPP1CC, PPP1R1B, PPP2CA, PPP2CB, PPP2R1A, PPP2R1B, PPP2R2A, PPP2R2B, PPP2R2C, PPP2R2D, PPP2R3A, PPP2R3B, PPP2R3C, PPP2R5A, PPP2R5B, PPP2R5C, PPP2R5D, PPP2R5E, PPP3CA, PPP3CB, PPP3CC, PRKACA, PRKACB, PRKACG, PRKCA, PRKCB, PRKCG, PRKN, PRMT5, PTGS2, PTPN11, RAB3B, RAC1, RASD2, RGS8, RGS9, RSPO2, RYK, SCN1A, SFRP1, SFRP2, SHH, SIN3A, SLC18A1, SLC18A2, SLC22A1, SLC22A2, SLC22A3, SLC6A2, SLC6A3, SLC6A4, SNCA, SNCAIP, SNCB, SNCG, TACR3, TAT, TGFB2, TH, TIAM1, TOR1A, TPO, TYR, TYRP1, VANGL2, VEGFA, VEGFD, WNT1, WNT2, WNT3A, WNT5A

Column: Table_1.XLSX-SupplTable1_Gene_sets-Unnamed_18
Caption: in their anabolism or catabolism. A detailed list of these genes is available in **Supplementary Table S1**  Click here for additional data file
Genes (174): AADAT, AANAT, ACAT1, ACAT2, ACMSD, ADCY5, AFMID, ALDH1B1, ALDH2, ALDH3A2, ALDH7A1, ALDH9A1, ALOX12, ALOX12B, ALOX15, ALOX15B, ALOX5, AOC1, AOX1, APP, ARAF, ASMT, ATP7A, BRAF, BTBD9, CACNA1A, CACNA1B, CACNA1C, CACNA1D, CACNA1F, CACNA1S, CASP3, CAT, CHRNA3, CRH, CYP1A1, CYP1A2, CYP1B1, CYP2C18, CYP2C19, CYP2C8, CYP2C9, CYP2D6, CYP2J2, CYP4X1, DDC, DUSP1, ECHS1, EHHADH, FCER1G, GABRB1, GABRB2, GABRB3, GCDH, GNAI1, GNAI2, GNAI3, GNAO1, GNAQ, GNAS, GNB1, GNB2, GNB3, GNB4, GNB5, GNG10, GNG11, GNG12, GNG13, GNG2, GNG3, GNG4, GNG5, GNG7, GNG8, GNGT1, GNGT2, GPM6B, GRIN2A, HAAO, HADH, HADHA, HRAS, HRH3, HTR1A, HTR1B, HTR1D, HTR1E, HTR1F, HTR2A, HTR2B, HTR2C, HTR3A, HTR3B, HTR3C, HTR3D, HTR3E, HTR4, HTR5A, HTR6, HTR7, IDO1, IDO2, IL4I1, INMT, ITPR1, ITPR2, ITPR3, JMJD7-PLA2G4B, KCND2, KCNJ3, KCNJ5, KCNJ6, KCNJ9, KCNN2, KMO, KRAS, KYAT1, KYAT3, KYNU, LILRB1, MAOA, MAOB, MAP2K1, MAPK1, MAPK3, NOS1, NRAS, OGDH, OGDHL, OR10H1, OR10H2, OR10H3, OR10H4, OR10H5, OR10J5, OR11H4, OR11H7, OR5T2, OR5T3, OR6T1, P2RX1, PLA2G4A, PLA2G4B, PLA2G4C, PLA2G4D, PLA2G4E, PLA2G4F, PLCB1, PLCB2, PLCB3, PLCB4, PRKACA, PRKACB, PRKACG, PRKCA, PRKCB, PRKCG, PTGS1, PTGS2, RAF1, RAPGEF3, RNF180, SLC18A1, SLC18A2, SLC6A4, SNCA, SRD5A1, SYK, TDO2, TPH1, TPH2, TRPC1, ZACN

Column: Table_1.XLSX-SupplTable1_Gene_sets-Unnamed_22
Caption: in their anabolism or catabolism. A detailed list of these genes is available in **Supplementary Table S1**  Click here for additional data file
Genes (57): ADCY5, AOX1, ATP7A, CACNA1A, CACNA1B, CACNA1C, CACNA1D, CRH, DDC, GNAI1, GNAI3, GNAO1, GNAQ, GNAS, GNB1, GNB3, GNB4, GNB5, GNG11, GNG2, GNG3, GNG4, GNG5, GNG7, GNG8, GNGT1, GNGT2, GRIN2A, HTR1A, HTR1B, HTR2A, HTR7, ITPR1, ITPR2, ITPR3, KCNJ3, KCNJ5, KCNJ6, KCNJ9, MAOA, MAOB, PDE1B, PLCB1, PLCB2, PLCB3, PLCB4, PRKACA, PRKACB, PRKACG, PRKCA, PRKCB, PRKCG, PTGS2, SLC18A1, SLC18A2, SLC6A4, SNCA
